Paper: PMC7506112
Gene lists read by software from the paper's tables and supplementary files (Rummagene). Names were converted to human gene symbols, whatever the organism studied; row order is not kept.

Column: Table_1.DOCX-2-Marker
Caption: Code of Federal Regulations. The full clinical trial protocol can be found in the **Supplementary Material**  Click here for additional data file
Genes (15): IL3RA, CD69, CD4, CD86, CD14, CLEC4C, FUT4, CD8A, CD19, NCAM1, CEACAM8, ICAM1, SELL, IL7R, IL5RA
